Source: Rummagene, which extracts columns of genes from supplementary tables. Genes are given as human symbols even where the study used another organism, and not in the table's order.

Genes (636): NFATC2 TERB1 BTK RASD2 P2RX1 GATA2 GPR84 BSX ARHGEF3 ADAD2 OVCH1 TTC12 DDX43 KCNH1 CERS4 OLFM4 RAPGEF3 BTBD19 TUBA3E POU4F3 KCNQ1 GDPD5 TMEM163 DPF1 ABCC4 PTGS2 PRKG1 MAGEB3 FRMD4B RAB11FIP4 MATCAP2 PDE6C SLC6A20 NR1I2 SCN8A RAPGEF4 FGF19 DENND11 TEK STXBP5L PAQR7 VWF PDE3A FGF16 TTC39A RAB3C ZNF385C ATOH7 ARHGAP26 ZMAT4 BICC1 ICA1L ZP2 DBX1 POU5F1 ABCC2 TRIM77 YDJC CCNP SHD HVCN1 TRPV6 RASGRP2 SOX30 SMAGP CCR8 CD302 PABPN1L ACTL8 SYCP3 TSPAN33 UBASH3B PITX1 TMEM235 RBMXL2 SH2B3 PHOX2A PTTG1 TBPL2 GRHL3 PLD6 TECTB OOSP1 TACSTD2 DIAPH2 LDHC TMEM125 HIPK4 TMOD2 CELF2 BCL6B TMEM196 RGS2 NLRP1 SLC7A3 OCLN H1-8 CASTOR1 CKMT1B GRM5 SLC5A9 ESPN HNF1B ICAM4 CD200 PAX3 TNFRSF25 BCL2L10 KCNN4 CRACDL MRAP2 BDNF SH2D3C JAML CAPN14 PPP1R14C SLC47A1 MAB21L1 NSG1 RASL12 THBS4 KHDC3L NEFH RAB25 DRC7 NLRP13 DYNC1I1 ZNF280B ARL13A CNBD2 MAEL FRZB CNDP1 CIDEA LEAP2 FGR RFX6 MCTP2 CD3G LHX4 ZNF200 GRIP1 ARHGEF33 SH3BP5 KRTCAP3 EPS8 INKA2 SH3GL2 PNLDC1 BARHL2 DCC ABLIM3 NKX2-8 ACCSL ART3 HOGA1 TTC24 FOXE3 GCNT3 TDRKH EPB41L4B HS3ST2 PALM3 PLS1 MSMP SIX1 GPR179 ARPP21 CCDC116 BMP15 ATP2C2 RNF43 TFAP2B DEPTOR SLC24A2 MAGEB16 SOSTDC1 ETV5 NKX3-1 CDKL1 GPR12 MTNR1B SPAG17 ITGA11 RSPO2 GBX2 TMEM233 SEC16B MYF5 CCDC87 FLNC TPBGL PPEF2 CPN1 RGS16 GPAT2 TP53I3 ETV1 TKTL1 ZNF17 CD164L2 MYO5C PPM1N SLC44A5 GLS2 MCTP1 DPPA3 SNTB1 XKRX FOXI1 ZAR1 EDARADD ASTL ARHGEF37 TCF15 FKBP6 FGD6 CERKL NIBAN3 EFEMP1 AUNIP SPESP1 GPRC5A KRT19 ILDR2 GTSF1 PAMR1 CDH7 EPCAM AP1M2 ARHGEF16 TCL1B SALL4 BCL2L14 FHIP1A IGF2BP3 SLC6A4 PDE4A H2BC21 BIN2 SLC18A2 TDRD10 SLC1A4 CERS3 OR4S1 LIPT2 GNG4 CA2 TRAF3IP2 OGDHL SMOC1 CARMIL2 MTUS1 USP44 ADAP1 TMEM92 TBX15 PLEKHG7 GPM6B IRAG2 CHL1 EXD1 SUSD3 MYH15 TAFA2 MACC1 CREB5 B3GNT4 SLC29A4 RAP1GAP FIGLA KLRG2 UNCX SPATA22 SLC25A35 BSPRY SLC25A31 CHST6 RPGRIP1 CCNO ADAMTS4 ZP3 ELOVL4 SYTL3 TTC23L SEZ6 SOX2 KCNE1 GPR160 IRAG1 ZNF813 KLHL32 DRC1 ISL2 RHEBL1 KIFC3 MAGI2 WNT7A SLC39A12 PLCH1 IL1R2 COLEC12 DISP3 FAM124A SEPTIN1 SLC51B SELENBP1 PRDM13 GPRC5C IBSP LYPD1 ZGLP1 TCL1A ABTB2 SLC5A1 CPNE2 SPNS2 TRAT1 SLC9B1 ASIC1 CSF1R PSTPIP1 MPZL3 CCDC85A GAS7 SPTB SH2D2A H2AC20 EBF3 RBM44 CAMKV SPDYA CDX2 BCAT1 HEATR4 GAD1 NANOS1 EPS8L1 CCNI2 PAQR4 GOLGA7B TAFA4 CRB3 KCNJ3 RASGEF1A PLEKHG4 GDF9 COX6B2 PDLIM2 STX11 PPP1R3D DAPL1 PLCG2 ELAPOR2 SCLY HOXD1 CDS1 GIPC2 MEGF10 MTMR7 RADIL PNPLA3 DENND1C DLX6 SMC1B CRH FAM81A TIAM2 SEPTIN3 FAM227B GGT6 NEFL GPR39 RNF212 PLPP2 EBF1 IL2RA WIF1 KLF5 MAP4K1 RARB NR3C2 LAD1 ZNF273 INA KCNK15 IRF6 SYN1 CEACAM19 TDRD9 NRXN1 KIF5C TFAP2D PPL HRH1 ZBTB16 AGMAT HHIP TRIM64 MYH7B OSBPL3 CLEC4G TMEM74 APOBEC2 SOX13 PNOC SYTL2 RAI2 ANKS1B YBX2 ARL14EPL MT3 LBX1 NCF2 LHX2 STRIP2 CCDC146 MIP TMIGD1 PCP4 HAL NR0B1 HIGD1C UBASH3A MZB1 SLC38A11 H1-1 DMRT2 ARHGEF26 CLDN10 SAXO1 CAND2 PHYHIPL KCNN3 HSD11B2 TMEM52 DGAT2 SLC38A8 ZCCHC12 SLC28A1 CYP2J2 PAQR5 ESRRG PEX5L SLC10A4 SIGIRR NELL1 RIIAD1 LAMA3 MOV10L1 MPP2 SBK2 SLC7A9 NLRP2 PLEKHA6 NOTO LMX1A LHFPL3 ACSL5 SERPINA6 EFHB H2AC12 ISL1 BMP6 ADCY7 EIF4E1B SPDYC MADCAM1 MAPT ZP4 LRAT CBS PPM1L MYO5B COCH GCNT1 RDH12 BARX2 NACC2 TP63 IRX4 ABCG5 MOS PHF7 AARD PHACTR3 SULT4A1 GGT5 MLN GJB4 NLRP5 TRIM36 KRT5 ILDR1 BICDL2 ENHO OVOL1 WEE2 ELN SLC12A8 KCNA5 SNAI1 ADAMTS18 H2BC18 ABCG8 SOHLH1 PADI6 LLGL2 FBLN5 LY6G6C GPHB5 NRIP3 NLRP8 SGPP2 SPNS3 STAP2 HSH2D SHOX2 S100Z H1-4 ODF4 SLC8A1 GCA TSACC PPM1H STXBP6 MSX2 ADA FBXO43 ZSWIM3 SNCA MNX1 PATL2 KLHL35 TCP11 NLRP9 CILP MCF2 BTG4 STOX1 ACOT2 GPER1 TENT5B MGAT5B ARMC2 SEMA4A OLIG1 NOD1 KLC3 IL18RAP AS3MT PIK3CD SIX3 SVIP LRRC15 HHEX MAP3K15 TMEM270 RND1 ENOX1 CGNL1 LMO1 ALX1 ADAMTSL1 NPM2 GFI1 CDK5R2 DNAH11 PRKCH ESRP1 TVP23A FAM107B CCN6 CASP1 LRRIQ4 TMEM278 GRAP2 MACROD2 CDKL2 NRG2 CAPN13 GDF3 MSX1 FOXN1 IGF2BP2 TGM7 SMCO4 TMEM179 KPNA7 SPMAP2L DDX4 MOGAT1 HOXD3 MST1R LSM11 ARHGAP25 ALOX12 PITPNM2 TESC CD52 ADORA2B FERMT3 CHRNA7 KCNK7 GTF2A1L SNCAIP NLRP7 CLIP4 SPOCK1 LHX8 TEX12 PAX9 FA2H LMO3 ESYT3 FSD1 ZNF467 SHROOM3 UPB1 NLRP14 CCDC73 CASR EYA1 TMEM35B ZAP70 AZU1 PID1 ATP10A INSC ADAD1 BRINP2 SOHLH2 FOXI3 NKX6-2 ALDH1A1 DIRAS2
Column: 41598_2017_7039_MOESM2_ESM.xlsx-Sheet1-Gene
Caption: genes was defined as Control_Cumulus cell_FPKM < 1 and Control_Oocyte_FPKM ≧ 10 (Supplementary Table **S2**)  Table S2

Genes (1680): FLT1 IL6 RHOJ DKK1 PPP3CA DACH1 C9 RNF20 ADRB1 THRB IFNAR2 LIPG ABLIM3 IFIH1 FYN SP6 PTGR2 PHLPP1 TRIM72 INSR TBXT IFNA8 FOXC2 NF1 SFTPD SLC6A3 CCDC80 DCX DVL2 MED1 SIN3A NKX2-3 CHADL APBB1 LRP8 KLF15 PRNP SMAD3 PBX1 SOX3 ATG7 SOX10 RAC1 RBM5 PER1 WT1 TRIM21 EHF PTCH1 HS6ST1 HEY2 BRD2 ITK PARP1 ALX4 HNRNPA2B1 S100P RETN ANKRD17 CBLC S1PR3 BTC EMP2 KDM5B PTGS2 IGF1 MAP2K7 MME CNGA2 NCOA1 HNF4A MAPKAPK2 PLAT ABCB4 ACE2 HOXA9 OSM HSF1 GAS7 IHH SAV1 NR5A1 KNG1 GPER1 YY1 RUNX1 KSR1 SQSTM1 SMURF2 GRN TBX18 PIAS4 SERPINB7 TRPA1 LMNA IL6R TIMP1 FCGR1A BTNL2 JUP TGFBR1 HSPB3 MUC4 PRR13 HBEGF RARA RARB DPH5 FLT3 NMNAT1 IBSP HMGB1 PPP1CA GPD1 MEOX2 CD24 ERN1 GAPDH TNFAIP2 RLIM ESR1 TFAM IL11 HAND1 TYMP COX7A2 NCR2 SMARCB1 OLR1 SRF SIM1 HM13 CITED2 ACKR3 S100A9 INSIG1 NUCLEOLIN LTBP1 EFNA4 NOD2 ROR2 TARBP2 IFNA6 NKX3-1 SERPINE1 LRPAP1 PLAU IFNLR1 POU4F1 PDX1 CTNND1 JAG2 FLCN ADAM17 F2 NOTCH2 GNA12 NRXN1 STAT2 BMPER PTGER4 PLK4 TLR1 GLRX IRF1 RPS20 KLF11 MYL11 ATN1 NPPB IL31RA AHR XIAP MAPK7 CLEC11A ITM2C DDX17 HOXB5 NCSTN CHUK VEGFA EOMES IGFBP2 MYD88 DNAJB6 ATG16L1 CTNNAL1 DEPDC1 IRF3 FZD5 SYVN1 SDR9C7 HPSE ERBB2 PECAM1 HIF3A ERBB3 PLCG2 SKIL NCAM1 HRAS IL3 VGLL3 VASH2 NCOR2 HDGF NLRC4 ARRB2 RUNX2 CX3CR1 SLC15A4 BTRC JMJD1C STING1 PRKAG3 LTB4R2 SOX11 SH3KBP1 HABP2 IL2 C7 CST3 PPRC1 DNM2 KLC1 BIRC3 RAD21 CLDN7 NR1H2 BDNF MMP1 KLF5 SUMO2 PRLR C3 LPA SMAD5 MED14 NBEAL2 ECE1 LPAR2 TRIM24 ZMIZ2 MEF2C DHX9 HSPH1 NFE2L2 LRP5 FGF7 NRP1 BRCA1 PTH1R MLST8 MAPK1 IKZF3 LGALS1 PCBP1 CCL7 ARNT2 ZNF254 PAEP MSX1 DLC1 LRRC26 KDM1A RAC2 CTBP1 NRG1 GSAP NFATC2 UBE3A SRRM1 BMX FAM3B AXIN1 RC3H1 VIPAS39 LUM FOXO3 DEK SPARC EGLN1 LGR4 ROCK2 CD14 HNRNPAB MAP2K6 TNFRSF1A AP2M1 CREB1 NRIP1 ACSL5 FANCC DSC2 CHL1 AIF1 AR ZFP36 ITGAV EIF2AK3 CDK9 DUSP1 JUND SYNJ1 STX2 NUDT6 FBLN2 PLCD1 TGFBR3 ABL1 ID3 CBFB TRAF6 FCER2 RCE1 TSC22D3 SNAP91 AXIN2 ING2 SFTPA1 HOXA11 NUPR1 RIPK1 TBL1XR1 PDLIM2 CD2AP PELI2 JUN CCN1 FN1 MYOD1 DDX5 ERG BAX SELPLG CDC45 FBLN5 EHMT2 RPS6KA5 RUVBL1 IRF5 USF1 SYNJ2BP H4C16 MAP3K8 HTT CSF3R CUL4B POMC IRAK2 AP2A1 ELP1 MET PAF1 BCL2L11 EFNA3 LEPR CDKL2 LAMC1 PPP5C IFNA2 MGP CD44 PTAFR IL4R H4C3 LIF ELP3 CLEC4M CYP1A1 CREBBP IFI16 FOLR1 CALHM1 CD5 PAK1 IL13 CTNNB1 TGM2 INS TFAP2C ETV4 DCAF1 LRP1 IFNB1 PHB2 HRG STRAP SKI EIF3E CDX2 SSBP2 SYK ZDHHC21 COL1A2 FGF8 CD28 ALB ATF4 CEBPD NOX4 CYP27B1 PPP2R3A GJA1 ZNF217 MECP2 DLK1 FOXA1 ATP2A2 DSP RALA DICER1 LDLR ABCG1 TAL1 KRT17 PARM1 RELB IL36B SCARB1 ITGA9 LSP1 C1QA SLPI PHB1 TP73 LTBP4 RGS19 SBDS ISG15 NT5E NOTCH1 RAPGEF3 MUC1 MSR1 SMAD1 PRDM5 GDF15 STAT4 ZNF665 CD40LG IL17F IGFBP3 RXRG HMGA2 NFKBIE IL27 WNT3A IL36R IFNA10 IPMK VEGFB CBX5 IDH1 BNIP3L PRKACA PDLIM7 KRT14 TLR3 MAP3K7 VAX2 ITGAX MYH11 FNDC3B FBN1 IL10RB PADI2 RCAN1 FBXW7 ANKH KAT6A TGIF1 ITGA3 CSF2 LPXN H1-2 CRTC2 VIM ACTA2 PRKCB CYLD PTPRJ HOXC6 GHR TBX1 MSX2 KIF1B IRF4 RLN2 NLRP2 HOXB9 KRAS OTUD7B CYP11A1 FAS SCGB3A2 PTPRN2 CRP CEBPA RIGI TREM2 FGFR3 PRKAA2 PMM2 MDK TICAM2 NOS3 RXRA IFNA5 NKX2-5 MVP CSNK1E B3GNT2 TFAP2A SERPINA1 VASP PELP1 CXCL16 WNT5A SMARCA2 MAPK8 VHL MMP8 ETV5 ROCK1 SLC22A1 HOXD3 COCH WNT7B VDR POR MLLT3 TNFRSF6B IFNA4 ASAH1 RARG BTG2 ZYX GNB2 PRKRA SIAH2 CCAR1 EPO SIRT1 KMT5B MEF2A GNAQ NFATC1 GDF2 FABP4 DDIT3 DKK3 CTDNEP1 CHI3L1 FRMD6 P2RY2 NSMCE3 PRKCE KAT2B CCN6 ADORA2B FCN1 TMPO PAX5 LHX6 S100A14 RAP1B IL17A WNT7A ELK1 HOXA10 PDGFB HSPB6 ALOX15 FOXG1 HLX UBA7 IGFBP4 INHBB PDGFC H3C6 ATF3 FGFR2 FFAR1 E2F1 RPS3 SOD1 GATA3 EZR SFN NOTCH3 AMH S100A6 E2F3 PURB SLC20A2 IL1RN FOXC1 KRT1 MAX DPAGT1 SMARCA1 PPM1A TIAM1 RASSF1 INHBA GAB2 CRY1 UCP2 PDGFRA IRAK4 GFI1B IGF2 H1-3 CD99 NOX1 IFNA14 MAPKAP1 ZNF300 ZBED6 IFNW1 IGF2BP3 CHKA ICAM1 STAT1 TSC22D1 GDF10 ZNF429 MFGE8 PSEN1 ASS1 UBE2L6 BPI CLK4 FLII NR1D2 ARF3 FOXO4 HSD17B4 TXNIP THBS1 SNAI1 STK40 MMP2 CTF1 DCN SERPINF1 ATIC TFAP2B NRAS FOXL1 TLL1 MBD3 WFDC1 PSMB9 CIP2A APC MYOG SFRP1 FOXF2 MLX ACOX1 CPEB2 KCNMA1 CDK2AP1 CDKN1A CPE EMX2 GNRH1 SMO PIN1 ZNF580 VIPR1 IFNA16 MTOR ACTC1 STAT5A SPRY2 SLC30A7 PAX6 RASSF8 FABP5 CYFIP1 DGAT1 ABLIM2 BID MIA PGR ADCY3 NR1H4 FBXL2 HSPA6 MAPK9 FZD9 RB1CC1 LTA PLA2G5 ELMO1 ATXN3 CDH4 BIRC2 PRKD2 ISL1 BCL10 CNDP2 IL20RA POU2F2 JUNB AMELX IL32 TRAF3 CALR NOG CAV2 LCN2 AIMP1 MYADM PML ARHGDIG KLF3 AGRN GFI1 AGT HOXC8 PTH C5AR1 TAB1 YAP1 KLF9 MDM2 SATB1 HOXB7 MYC CCN5 TRPV4 MZF1 EPAS1 TWIST1 SDCBP CBX7 STK11 KDM3A HTATIP2 PDPK1 SENP6 PITX2 DYSF SPOCK1 IL4 F2R SPDEF SF1 ZNF451 SIM2 DACT3 TAF4B CEBPB PKM PRMT6 TREX1 FAF1 ACVR1C ZBTB16 BCL2 NFKB1 NLRC5 CASP1 SIN3B CASP4 NDRG1 TNFRSF10A EPOR PRDM2 IFNA21 APOB ADM ADAMTS7 EED CD36 PSMD14 ASXL1 CPEB1 MEN1 IL36A FGF10 TBX5 SHC3 PTX3 HNRNPK MYOCD LRP6 PRCC IRF2 FOXL2 EPHB4 BMPR1B BRD4 FGFR1 NKX3-2 DSPP HAS1 LPIN1 PRTN3 TTN TGFB3 DGCR8 MTA3 BSG MTA1 PRKD1 AGER TBL1X IL11RA HOXD1 FASLG RBPJ HES3 PARP14 AEBP1 KCNE3 TFRC TFAP2D HEYL WNT1 LCAT CHRNA7 CMA1 NPAS1 ZNF652 STK3 EGR1 SLC9A3 ZNF106 NEDD9 THY1 BMP7 H2AX COL7A1 PCDH11Y EEF1A1 CDK5R1 BCL6 THRA DPP4 SV2B DMP1 MAP2K3 COPS5 IFNK GSC PRDM1 PTPN1 IFNL1 S100A8 TICAM1 CD40 ADRA1D ARHGAP21 EP300 ATM MRTFB CD9 PELI3 BRAF QPCT F12 AIM2 IFNA7 MAPK3 PCSK4 GHRL KCNK9 CCL3 VTN EHHADH NSD2 SFRP2 PLP2 TBXA2R NPM1 EGR2 HNF1B FZD2 HOXD10 GALNT6 EFNA2 BCL2L1 P2RY4 PRL MIF IKBKB HSPB8 SRSF3 NPR1 MAP3K4 TCF7L2 C5 PDPN BRD7 RGCC UPF2 CTSE INHA DYNLRB1 PRKCD IL15 OGA ARID3B WWTR1 EBF1 HIC1 MEF2D RPSA TBK1 MYB GFPT1 LYN SCD COL9A1 PLG SOX2 ACKR1 UBE2I BMPR2 NONO MMP13 CXCR4 TLR9 MAP2K4 TWIST2 USF2 SENP7 CST5 TNIP2 REL NET1 BSCL2 ZMIZ1 PRKCZ CTR9 SCGB1A1 GPX1 ZBTB7B SOX4 RNF111 DNMT1 FBXO32 MYOC AKR1B1 FNDC5 PPP1R3A CDKN1B TMSB4X PTGER2 KLF6 DLL4 SUZ12 SASH1 MMP12 HOXC9 CSF1 CDK8 NTRK1 AKT3 TRPS1 ADAMTS12 PDGFRB F3 RFX5 FST ITGB2 PRKG1 BRD8 NR4A1 COL18A1 CXCR1 POU5F1 ZFHX3 MED28 RARRES2 STAG1 PTGES2 FBXL20 BANP ECSIT SPI1 LY6E ZMPSTE24 USP2 PPP2CA HUNK LMNB1 S1PR2 CXCL8 OPRM1 SOCS3 TLR2 KLRC2 HTR2B HOXA2 APOE IL1R1 MAZ IL17RA PPP2R5C ACLY ELF3 EIF2AK2 RETNLB MAPK14 MAPK10 FCGR2A KSR2 PLA2G2A IL1B SELP IL9R NFKBIA CD82 SMAD4 STAT5B BMPR1A AVP CRY2 JAK1 TGFB1I1 HAS2 H3C14 ID2 CDH1 RNASEL SP1 VIP GH1 TRD SOCS1 NCR3 NR3C1 AQP11 ALKBH5 COL3A1 LRP2 ADRA1A FOXA2 SPTAN1 SP3 IRF7 IL7R PRCP ZBTB20 ATG5 IGF2R IFNAR1 TAF4 ERFE IL7 OCLN WWC1 KLK6 SDC2 DAPK1 POU2F1 CUL7 MEFV RTN1 FOXP3 RHOA KLF2 CCND1 NR5A2 PSMD4 THBS4 TOPBP1 GATA6 PTGER1 PNPLA2 GAS6 PPIP5K1 GJC1 GATA4 SPRY1 TNFSF10 F7 HGF PDE4D SMAD2 BAHD1 CHRM4 ECE2 USP36 TANK TGFBR2 YBX1 IRS1 BMP2 AHI1 SCUBE3 LPL PTPN9 SRC GLI2 BMP15 ELF4 LEF1 PROS1 ADRA1B TNFSF12 TEAD4 HDAC5 CXCL2 PGF CXCL12 AKT2 ADORA3 F10 NCF4 S100B PYCARD PAK3 APOA1 SSRP1 KIT LEP ZMYND10 SLC52A1 CDK5 RBMS1 EIF4E FBXO42 RYK FOXF1 ETS2 EGR3 OGG1 TET2 HSPA4 ADAM15 GNA13 PTGES IL24 ENTPD7 TLR5 PTHLH QRFP MAP3K3 LIPE CGAS CAV1 IL22 HNRNPU TRAF3IP2 HBB SUMO3 CELF1 ADCYAP1 NLRP12 VGLL4 BCL3 PIK3CD MYCN LRRC8C ABCB1 IL27RA MBTD1 TREM1 PAX9 IFNE GATA2 ARCN1 IGFBP5 ANPEP CCL18 SLC25A13 NFKBIB HNRNPA1 STAT3 GLIPR1 ILK PIAS1 POLR2A SPTLC2 TBXAS1 SPHK1 ADA NLRP3 NPC2 ITGA4 EDNRA TGFB2 SH2B1 LCK IL10RA IRF6 TCF3 SDC4 ZNF536 PRF1 CRB2 NECAB3 EFNA5 MGAT5 IFNL4 SERPINA4 CLU COL4A3 GKN1 CUX1 HSPA9 MAVS GRP EREG ACP1 VCAN CRH SYTL4 AREG TNFRSF25 PROC EZH2 LAMB2 IKBKG E2F5 GNA15 ATP1B3 BTK APP PTK2 NPSR1 CSHL1 SNAI2 NCF1 PLA2G4A ADAM10 PKN1 ZNF528 NCOA4 ALOX12 MED21 COMMD3-BMI1 PTEN PLAG1 ITGB1 RELA CBL SREBF1 PRKN SMPD1 ETS1 BPIFA1 WDTC1 CDK7 GFM1 IFI6 FGF19 NGFR MKNK1 HDAC2 ABI2 ADIPOQ TSLP WDR1 SOAT1 ADCYAP1R1 RPL21 CX3CL1 CD38 IL5 JAK3 SOX9 NFYB TERF2IP MAD2L1 SFRP4 GLI1 PFKP CYBA LRRN1 PCYT1A TRG MMP9 ATP8A2 BDKRB2 FSHB ATP6AP2 NREP ADGRF5 SUPT16H PPID TBR1 SERPINB2 CYP2J2 HESX1 PDS5B IRAK3 HSD11B1 IKBKE CSK IL26 TP53 PROK1 ZBTB14 MSC MAML1 EBI3 FOSB ZNF382 DCLK1 EGFR TSC2 CDK2 BARX2 IL10 ICMT H1-6 PARK7 BRMS1L ULBP1 NGF CNTNAP1 DNASE2 DNAJB2 PARP9 KLF4 OBP2B RXFP1 WDR5 IRF8 HSPB2 ZNF100 FSHR CLK1 C6 IL17C NR2F6 IKZF1 BGN OLFM2 EIF3I ST6GALNAC1 HAND2 TERT SERPINA3 JAG1 KMT2A MED7 WNT4 CYP21A2 DNAJC15 JAK2 GLI3 SHC1 IL6ST REN MAP3K1 ITGAM TAC1 CAT GNB1 PPARGC1A IGF2BP1 TSPYL5 HEY1 DNMT3B TGFA FGF18 BIRC5 KLKB1 FA2H CREM LGALS3 BECN1 KLK5 ZNF431 MAPK11 BACE2 NUP155 ERBIN HDAC6 ARRB1 PCBP2 SMARCD3 IL18 CTSB REST GNAS ATF2 GNAI3 PIK3CG NEUROG1 KLF10 RBCK1 TFAP4 SCX ITGB6 CCL5 TNFSF9 GALNT3 TLR10 OSCAR FOXO1 RNASEH2A ERC1 SORCS1 HIRA TP63 CAVIN1 RFX2 TRIM38 KL HADHB PTPRE KMT2D KREMEN2 NR1H3 IL12RB1 PILRA PKP2 PRKCA TLR4 RGS2 CDKN2A DOCK8 SRA1 GLIS2 IL21 ZNF91 ITIH1 DSG2 EMD MARK2 FRS2 GPSM3 ACKR2 RUNX3 P2RY14 ZNF708 HMOX1 UXT PPIF HS6ST2 CXCL1 ITGB3 PTPN11 TIRAP HIF1AN CSF3 SELL SOX1 ACTG1 PI3 ESR2 LTBR RALBP1 BAK1 NTRK2 EFNA1 AMBP PPM1B ALDH1A2 ARID5B NOD1 PRG3 MEP1A IL33 NFYA USP18 PAX3 SAMSN1 EGF ZBTB33 MAP3K14 FCGR2B STMN2 GFUS LIMS1 MAP2K1 TCF4 MEDAG NAMPT FOS ETV3 PIM1 SAT1 IFNG F2RL1 RET PRMT5 TYROBP NOS2 XDH RB1 RAB27A ANGPT1 PPARD SAA1 MAD2L2 SPRY4 DES PTPRC PLAUR CCL2 WNT10B NAB2 TGFB1 KREMEN1 IL36RN GATA1 HIF1A HSPD1 LAMA5 GAST GDF9 BMP1 CXCL3 ORMDL3 CCL15 ABCA1 DGKE IL1A PPARA PIK3R1 HOXB6 NDP IL12B RAF1 TAF9 TRIM28 TNFAIP3 FSCN1 TNFSF11 CLIC4 CNOT7 FGF2 CCR2 TRIB1 IL36G ZC3H14 NPC1 SND1 ACTN4 IL25 PRKAA1 MCAM ARF6 NR3C2 ANGPT2 FHL2 FGF9 HDAC3 PTTG1 SMARCA4 SRD5A1 APBA2 DVL1 SLC39A13 FGFR4 ENG FOSL2 NR4A2 TRADD SOCS6 CGA PGK1 SLC2A1 TNPO2 BCL11B ELANE MLYCD FOSL1 RNF216 MRGPRX2 IFNA17 FCER1G RORA PKD1 PHF21A SOD2 PARP2 MITF GRK2 ATF1 ZNF85 SMAD6 NFIA CCL1 MRTFA CCR5 PPP1R14B SHH SPP1 TNF NFIX MACROH2A1 FBXO11 CEBPE HOXD9 AKT1 PF4 IL2RG TNK1 FGF1 CTNNBIP1 PPARG CAMP BCOR ERBB4 ALDH1L1 PIK3CA DEF6 FADD TNFRSF8 ASXL2 TNFSF13B MKNK2 DKK2 NME1 ENTPD1 ID1 HHEX IL12A HDAC1 BMP6 SMAD7 CFTR ARNT PLK2 SIX5 IGF1R DRD2 MTPN THPO ZNF43 NKX2-1 CNTF ITGA1 KITLG AGTR1 CR1L NOTCH4 SEMA7A TBP PRKCQ ACVRL1 BMP4 MSTN EDN1 STAT6 GMNN FZD8 RGS10 TYK2 ITGA5 PTCH2 NCOA2 CDC73 TLR7 ABLIM1 KCNIP3 RHO IL17D IRF9 CCR1 KDR HDAC4 VSNL1 SMC3 PTPN6 MST1 HMGA1 CCN2 KEAP1 HOXA13 TCF12 IFNGR1 SRSF6 GSK3B PHGDH CALCA FOXM1 LBP
Column: 41598_2017_7039_MOESM5_ESM.xls-Sheet0-2000-2017_QIAGEN_All_rights_reserved
Caption: (DUSP1) were predicted as activated upstream regulators in FSH-priming (Fig. 3b and Supplementary Table **S5**)  Table S5

Genes (17): STAT1 PTX3 ACTB MMP2 HBEGF TNFAIP6 ISG15 TGFB1 STAT3 IRF7 THBS1 CYP19A1 PDGFB MX1 BMPR1B HAS2 TGFBR2
Column: 41598_2017_7039_MOESM1_ESM.xls-Sheet1-Unnamed_0
Caption: containing 3 µl cDNA, 2.5 µl each of forward and reverse primers (Supplementary Table **S1**)  Table S1

Paper: PMC5533789
